Paper: PMC7408317
Source: Rummagene, which extracts columns of genes from supplementary tables. Genes are given as human symbols even where the study used another organism, and not in the table's order.

Column: main.nxml--Unnamed_0
Caption: using these sets of FGs and promising prediction models were developed (Tables 2 and **3**)  Logistic regression analysis for response to S-1 administration between responder and non-responderCoefficientResponder: constantC10orf30BCHEFGFBP2HBBIL1F9CG010_HUMANS100PQ9BT26_HUMANARMCX6IGFL3HRASLSGSTM3VGLL1NP_001004332.1MAGA9_HUMANSEPT3OLR1HBA1
Genes (14): BEND7 GSTM3 FGFBP2 OLR1 ARMCX6 VGLL1 S100P HBA1 SEPTIN3 IGFL3 BCHE PLAAT1 IL36G HBB

Column: mmc2.xlsx-Sheet1-Supplementary_material_2
Caption: Supplementary material 2-revised
Genes (18): S100P NGB ANXA3 OLR1 KLK4 IL36G BEND7 GSTM3 SACK1A HBB IGFL3 HBA1 PLAAT1 ARMCX6 VGLL1 NEFL FGFBP2 BCHE

Column: mmc1.xlsx-array_raw_data-Unnamed_97
Caption: Supplementary_material_1-revised
Genes (64): RGMA C1GALT1 SEC14L2 NEFL PSTPIP2 VGLL1 GSTM3 NLRP2 IL12RB2 ODC1 CCNA1 NTS C5orf46 GPC3 OLR1 DHRS7B AKR1C1 PRG4 KLK4 HBA1 VEGFC CASP14 PCOLCE2 MAGEA9 TRIML2 EPSTI1 IFIT2 EFHC2 SACK1A BCHE KLK5 ADAM23 NLRP7 SOX2 IL36G MAGEA4 SUGCT S100P CTHRC1 PLA2G2A RHPN2 IGFL3 PXMP2 BEX2 CST4 NGB POSTN MMP11 BEND7 SPP1 F3 FN1 PRR4 MMP13 FGFBP2 COL10A1 GBP3 KRT76 FAP HBB ARMCX6 ANXA3 PLAAT1 SLC47A1

Column: mmc1.xlsx-array_raw_data-Unnamed_103
Caption: Supplementary_material_1-revised
Genes (58): VEGFC IGFL3 CASP14 VGLL1 SOX2 KRT76 NGB SEPTIN3 ADAM23 PRG4 KLK5 C5orf46 FGFBP2 IL36G OLR1 C1GALT1 FN1 EPSTI1 MMP13 BCHE MAGEA4 SLC47A1 PLAAT1 PRR4 FAP MMP11 PCOLCE2 EFHC2 SUGCT RGMA UGT1A6 TRIML2 ANXA3 PSTPIP2 S100P PLA2G2A CCNA1 F3 IL12RB2 NLRP7 NTS NLRP2 GPC3 COL10A1 IFIT2 SEC14L2 KLK4 BEX2 POSTN CTHRC1 BEND7 RHPN2 ARMCX6 SACK1A GSTM3 ODC1 SPP1 DHRS7B
